Gene lists read by software from the paper's tables and supplementary files (Rummagene). Names were converted to human gene symbols, whatever the organism studied; row order is not kept.

Genes (20): B3GAT1 CCR6 CCR7 CD19 CD27 CD28 CD33 CD37 CD38 CD4 CD44 CD8A CTLA4 CXCR4 CXCR5 ICOS IL3RA IL7R TIGIT TNFRSF4
Column: mmc1.pdf-101-Antibody_Target; mmc2.pdf-169-Antibody_Target

Paper: PMC11228397
